Paper: PMC4438441
Gene lists read by software from the paper's tables and supplementary files (Rummagene). Names were converted to human gene symbols, whatever the organism studied; row order is not kept.

Column: 12862_2015_358_MOESM9_ESM.xlsx-Sheet1-Additional_file_9_GenBank_accession_numbers_for_genetic_sequences_used_in_this_study
Genes (22): AKAP9 BACH1 BDNF BMP2 CILP CXCR4 DNAH3 FSHR LRRN1 MRTFA MT-CYB NGF NKTR NOD1 NTF3 PNN PTGER4 PTPN12 RAG1 SLC30A1 TRAF6 ZEB2
